Paper: PMC12093873
Source: Rummagene, which extracts columns of genes from supplementary tables. Genes are given as human symbols even where the study used another organism, and not in the table's order.

Column: 12967_2025_Article_6558.nxml-Table_3-Gene_name
Genes (21): ACTN4, ALOX12B, AMY1A, ARG1, CCT8, CTSD, DSG4, EEF2, FABP5, FLNB, HBA2, HSP90B1, HSPA9, IVL, LGALS7B, P4HB, RNASE7, S100A9, TXNDC5, VSIG8, YWHAZ

Column: 12967_2025_Article_6558.nxml-Table_4-Gene_names
Genes (33): ACTG1, ALDOA, ANXA1, ANXA2, BLMH, CALML3, CAT, DCD, DEFA3, DMBT1, DSC1, FLNA, GGCT, H4C1, HBB, HSP90AB1, LACRT, LDHA, LTF, MYH9, PKM, PKP1, PRDX1, S100A7, S100A8, SBSN, SERPINB12, SERPINB3, SFN, SPRR2A, TGM3, UBA52, VIM

Column: 12967_2025_6558_MOESM1_ESM.docx-4-Gene_name
Genes (168): A1BG, A2M, ACTG1, AFM, AGT, AHCY, AHNAK, AHSG, ALDOA, ALOX12B, AMBP, ANXA1, ANXA2, APCS, APOA1, APOA2, APOA4, APOB, APOC3, APOD, APOE, APOH, APOL1, ATP5F1A, ATP5F1B, ATRN, AZGP1, BLMH, C1QB, C1QC, C1R, C1S, C2, C3, C4A, C4B, C4BPA, C5, C6, C7, C8A, C8B, C8G, C9, CA1, CALML3, CALML5, CASP14, CAT, CD44, CD5L, CFB, CFH, CFHR1, CFI, CKAP4, CLU, CP, CPN2, CSTA, CTSD, DCD, DEFA3, DMBT1, DSC1, DSG1, DSP, ECM1, EEF1A1, ENO1, F12, F13A1, F13B, F2, FCN3, FETUB, FGA, FGB, FGG, FLNA, FN1, GAPDH, GC, GGCT, H2AC14, H4C1, HAL, HBA1, HBB, HP, HPR, HPX, HRG, HSP90AB1, HSPA2, HSPA5, HSPA8, HSPB1, IGFALS, IGLL5, ITIH1, ITIH2, ITIH3, ITIH4, JCHAIN, JUP, KLKB1, KNG1, KPRP, LACRT, LDHA, LGALS3BP, LGALS7, LMNA, LRG1, LTF, LYZ, MYH9, MYL6, NCCRP1, ORM1, ORM2, PCBP1, PGLYRP2, PIP, PKM, PKP1, PLG, POF1B, PON1, PRDX1, PROS1, PZP, RBP4, RNASE7, S100A14, S100A7, S100A8, S100A9, SBSN, SERPINA1, SERPINA3, SERPINA4, SERPINA6, SERPINA7, SERPINB12, SERPINB3, SERPINC1, SERPIND1, SERPINF1, SERPINF2, SERPING1, SFN, SPRR2A, TF, TGM1, TGM3, TLN1, TPI1, TPM4, TTR, TUBA1A, TUBA1C, UBA52, VCL, VIM, VTN, YWHAZ
